Paper: PMC10799217
Source: Rummagene, which extracts columns of genes from supplementary tables. Genes are given as human symbols even where the study used another organism, and not in the table's order.

Column: PLD3-8-e566-s004.pdf-6-RPS30
Genes (14): RPL4, RPL9, RPL10, RPL8, RPL24, RPL15, RPL19, RPL12, RPL5, RPL32, RPL3, RPL31, RPL34, RPL7
